Paper: PMC9428059
Source: Rummagene, which extracts columns of genes from supplementary tables. Genes are given as human symbols even where the study used another organism, and not in the table's order.

Column: main.nxml--Symbols
Caption: and JNK2 (MAPK9) were significantly up-regulated and revealed 2.00–4.09 fold increases in expression level (**Table 1**)  Differential gene expressions of MAPK signaling pathway in RD cells in response to EV71 infection at 8 h and 20 h postinfectionAkt1Akt2Akt3c-Fosc-JunE2F1E2F2ELK1EGFRIFN-βIGF1 RIKBKBIKBKGIL-1αIL-1βIL-2IL-4IL-6RIL-7IL-10IRAK1JAK2MADDMAP3K1MAP3K5MAP3K7MAP3K10MAP3K11MAP3K14MAP2K1MAP2K2MAP2K3MAP2K4MAP2K6MAP2K7MAPK1MAPK3MAPK8MAPK9MAPK10MAPK11MAPK12MAPK13MAPK14NF-κB1NF-κB3PI3KαPI3KγPIK3R2PPP3R1RIPK1STAT1STAT5ASTAT5BTGF-β1TNF-α
Genes (42): E2F1, E2F2, EGFR, ELK1, IKBKB, IKBKG, IL10, IL2, IL4, IL6R, IL7, IRAK1, JAK2, JUN, MADD, MAP2K1, MAP2K2, MAP2K3, MAP2K4, MAP2K6, MAP2K7, MAP3K1, MAP3K10, MAP3K11, MAP3K14, MAP3K5, MAP3K7, MAPK1, MAPK10, MAPK11, MAPK12, MAPK13, MAPK14, MAPK3, MAPK8, MAPK9, PIK3R2, PPP3R1, RIPK1, STAT1, STAT5A, STAT5B
